Source: Rummagene, which extracts columns of genes from supplementary tables. Genes are given as human symbols even where the study used another organism, and not in the table's order.

Genes (16): MTR, ADA, GGH, GART, SHMT1, ATIC, PPAT, MTHFD1, BHMT, MTRR, DHFR, MTHFS, CBS, MTHFR, FPGS, TYMS
Column: v1.xml-Table_1-Abbreviation

Paper: PMC3745816
